Paper: PMC10161255
Source: Rummagene, which extracts columns of genes from supplementary tables. Genes are given as human symbols even where the study used another organism, and not in the table's order.

Column: Table1.DOCX-1-Gene; Table1.DOCX-5-Gene
Caption: Click here for additional data file
Genes (14): APEX1, FEN1, LIG1, LIG3, MBD4, MPG, MUTYH, OGG1, PNKP, POLB, SMUG1, TDG, UNG, XRCC1

Column: Table1.DOCX-3-Gene
Caption: Click here for additional data file
Genes (5): FEN1, MUTYH, OGG1, TDG, XRCC1
